Paper: PMC6438946
Source: Rummagene, which extracts columns of genes from supplementary tables. Genes are given as human symbols even where the study used another organism, and not in the table's order.

Column: 10549_2018_Article_5089.nxml--Unnamed_0
Caption: We studied epithelial–mesenchymal transition status, as assessed by gene expression profiling, for **1**  Correlation of immunohistochemical findings and EMT statusNon-activatedCDH1PositiveCDH2NAT1SNAI2TWIST1VIMZEB1
Genes (7): CDH1, ZEB1, VIM, TWIST1, CDH2, NAT1, SNAI2
